Source: Rummagene, which extracts columns of genes from supplementary tables. Genes are given as human symbols even where the study used another organism, and not in the table's order.

Genes (162): ST6GALNAC5, NTM, GAS7, SPARCL1, SORBS1, FGF14, PALLD, TBXAS1, MAMDC2, PDZD2, RALYL, CTNNA3, TRPM3, NRG3, ELMO1, MTUS2, SGCZ, EYS, ZEB2, RGS7, AFF3, HPSE2, FILIP1, NKAIN3, THSD7A, PIEZO2, AKAP6, CACNA1E, ZNF536, GPC5, SORCS1, ZFPM2, FBXL7, CADPS, CACNA1C, DLGAP1, PCDH15, CREB5, SYNE1, CSMD2, PTPRD, NRXN1, ZNF385D, MYO16, CALN1, THSD7B, GALNT17, SLC14A2, PRKCB, DGKI, SGCD, RBFOX1, RYR2, GPC6, KCNJ6, FAM135B, EPHA6, PHACTR1, RCAN2, CSMD1, DOCK2, BNC2, NPAS3, SORCS3, SLC38A11, NRXN3, PTPRN2, KHDRBS2, FKBP5, SLC8A1, LUZP2, LINGO2, PRKG1, ADCY2, ZMAT4, KCNMB2, ATRNL1, CALD1, NKAIN2, EPHA3, TENM3, NEGR1, SOX5, PRUNE2, MYRIP, CADM2, STXBP5L, DGKB, SEMA6D, MALRD1, DTNA, RIPOR2, PDE1C, EMCN, KCNIP4, ADAMTSL3, ST6GALNAC3, AGBL1, ADGRL3, PLD5, NCAM1, SLIT2, TMTC1, DPP10, MAGI2, CNTN4, PID1, EPHB1, NRG1, GRID2, CTNND2, CELF2, ATP8A2, ANK2, MYO1F, PDZRN4, OPCML, XKR4, DLG2, PRKN, RYR3, NCAM2, TMEM132C, LRRC4C, GALNTL6, AGBL4, DSCAML1, SUGCT, LAMA2, CNTNAP2, KIRREL3, KALRN, ANKS1B, DMD, RELN, AOAH, NLGN1, IL1RAPL1, GRM8, CACNB2, TMEM108, ADAMTSL1, RUNX1T1, SYNPO2, EBF1, PPFIA2, RGS6, RIMBP2, ARHGAP15, UNC79, DLGAP2, ROBO2, GABRB1, TOX, SDK1, LRRTM4, LARGE1, DOK6, ALK, DAB1, AUTS2, ST18
Column: NIHMS2217915-supplement-2.xlsx-cNMF_genes_by_usage-Unnamed_0

Genes (190): TNFAIP3, BARX2, ASAP2, CLDN4, IKZF2, SEMA7A, RNF19A, IFI44L, TP53BP2, RIGI, NET1, GPR78, FRMD3, CPPED1, TEAD1, RABGAP1L, LDLR, PARP12, CRACDL, HPS5, MOK, LAMB3, TGFA, NFKBIZ, DPP6, TRIM29, SERPINB9, SGMS2, DUSP5, RNF213, PARP14, GSDMC, MYO1E, SDC4, ABLIM3, PTBP3, ZFP36, NEURL1, MXD1, TMCC3, CAST, ZBED6, FLNB, CD99, IFIH1, IRF1, F3, TRAPPC9, EMP1, SCNN1A, SLC6A6, SND1, ATF3, TGM2, MACC1, CFLAR, UPK1B, SPAG9, SUN1, ARHGAP32, H1-4, ABHD11, ITGB8, BIRC3, RND3, B3GNT5, EFNB2, MYH14, LAMA3, EXT1, GLUD1, GMDS, FMR1, DNAH11, SYT8, KDM2A, MYEOV, NOS1AP, HDAC9, DDX60, MPZL2, IL1RAPL2, B4GALT5, SLC45A4, DUSP10, DDX60L, NEBL, CCNL1, LMO7, PLEKHA7, BCAR3, DDIT4, CDKN2A, BMAL2, SMURF1, EDEM1, MAP3K13, WARS1, MMP19, KYNU, PTGS2, TRIM16, CCDC68, AHR, USP6NL, FMNL2, IL1A, PRSS22, MAP3K8, MET, EFNA5, MALL, MAP4K4, SLC20A1, CLCF1, IRF6, ITPKC, H1-3, NEK7, SCEL, GPCPD1, SERPINB1, MBOAT2, STK3, MPZL3, TNS4, PARP8, GPRC5A, NECTIN1, CAB39, ERRFI1, DDX3X, APOBEC3A, OAS3, MPRIP, SULF2, CNTNAP3B, TMEM117, TOM1L2, DHRS9, TNIP1, ZFAND5, MBOAT1, SPATS2L, PLAUR, ESYT2, IGFBP3, MYO5B, XDH, FNDC3B, PADI1, ADGRF1, UPP1, MCL1, SLK, RIPK2, MAL2, SERPINB5, WEE1, CXCL2, NIBAN2, SAT1, SAMD9L, PCMTD1, ANXA1, PLEKHF2, UBE2H, PPP1R15A, BARD1, MUC4, LGR4, LAMC2, ITPRID2, EREG, SLCO3A1, MAML2, EPSTI1, OGT, NAMPT, BHLHE40, ENC1, ASPH, GADD45B, ZBP1, CDKN1A, MUC16, AIM2, IGF2BP2, HIVEP1, SERPINE1
Column: NIHMS2217915-supplement-2.xlsx-cNMF_genes_by_usage-Unnamed_1

Genes (140): MORC4, BRIP1, SLC25A43, MACF1, OXCT1, ERG, TFCP2, UBR5, IGF1R, PLA2R1, SEC61G, ACSL4, TPRG1, RIC1, MPDZ, TCP11L1, AKR1E2, NCKAP5, RHEX, TENM2, GANC, VEGFC, F3, MTHFD1L, VWDE, LETMD1, CCT6A, MOB3B, MYO1B, DPYD, MLLT3, MFHAS1, LURAP1L, PLOD2, ST3GAL6, COL12A1, TNRC6A, ACTN1, TRIO, FRMD4B, PHLDB2, ZNF680, HORMAD1, BICD1, ADGRB3, CD44, SUMF2, TP63, HGF, RFX7, UNC5C, COL7A1, CAPRIN1, DENND2B, TSPAN5, PSPH, ESR1, RSPH3, KIZ, LDLRAD3, CFAP20DC, DNAH14, CDH13, C12orf75, CENPI, EGFR, THSD4, POU6F2, MYO10, CACNA2D1, MCTP1, NINL, STK33, ZNF804A, VSNL1, CTTN, LARP4, TRIM44, PDHX, ANKLE2, QSER1, DSC3, MMS22L, ZNF713, SMAGP, CHCHD2, IGF2BP2, GPHN, NCALD, SNAPC1, LTO1, TLL1, ASPM, RPS6KA6, MEF2A, SLC44A5, DAZAP2, GALK2, RBM41, ARL17B, LIMA1, IFI16, SRGAP1, INPP4B, CARD18, IL15, FGF12, FAT4, FOCAD, DENND5B, CEP128, ME1, P3H2, FST, DIP2B, CEP112, CPLANE1, ZC4H2, NAT10, ARHGEF12, KTN1, SLC10A6, PUM3, MCOLN3, SYT1, PCDH9, LANCL2, SLC11A2, HOXD10, RDH11, TRPC1, KANSL1, ATF1, VOPP1, GLDC, IL12RB2, PPFIA1, NIPSNAP2, HIF1A, NIBAN1
Column: NIHMS2217915-supplement-2.xlsx-cNMF_genes_by_usage-Unnamed_2

Genes (196): GNPTAB, NEO1, NBEA, AHCYL2, PLCB4, SMCO4, TMEM178B, RORA, PDLIM5, GALNT7, NCOA1, CSGALNACT1, GUCY1A1, DPYSL3, ZBTB20, ARHGAP6, PARD3B, ZHX2, ASRGL1, CPE, PDE8A, ESRRG, SLC10A7, CGNL1, C1orf21, FOXP1, MAGI1, FRAS1, FOLH1, FARP1, SLC26A4, SH3BP4, ALCAM, GREB1, ARHGAP26, SLC12A2, COBL, DACH1, XBP1, FBXL7, CFB, CDK8, CATSPERB, TFCP2L1, MALT1, SLC4A4, PPP1R9A, PHF12, NRXN3, STXBP6, ZDHHC14, SFMBT2, APCDD1, ROBO1, TET2, GRM7, IRS2, CADPS2, CHRM3, CRACR2A, SH3RF1, BCAP29, COG5, ROR2, TMPRSS2, CDYL2, SLC44A4, NAALADL2, NANS, PDE3A, TMEM131L, APPL2, PRKD1, CPNE4, SNCAIP, ABCC4, MAP7, FAAH2, UTRN, KHDRBS3, ZNF532, TC2N, PHF21B, SNED1, PRR16, CA8, BMPR1A, STEAP4, SLC22A23, LIMCH1, NFIC, CDK19, UAP1, DMXL1, CCL28, LRIG1, TMCC1, ZBTB16, WWOX, KCND2, RARRES1, LRP1B, ARSJ, PTPRK, FAM117B, NFIA, NFIX, FBXO32, TSC22D1, LSAMP, PLEKHS1, BMPR1B, TBC1D8, NEDD4L, BACE2, ELAPOR1, BAZ2B, PDE4B, USP54, ST6GAL1, PDE8B, SLC7A2, NCOA7, TTC28, PROM1, PDE4D, ENTPD5, ATP2C2, TBX3, ICA1, STXBP5, KIAA1217, ARHGEF38, HSD17B4, ARHGAP18, MED13L, ARFGEF3, MLPH, TACC2, ATP8A1, PRKAA2, FOXP2, ANKH, BCL2, ANK3, ACP3, SIDT1, LONP2, TTC6, ASTN2, FGF13, WNK2, ITPR2, PPM1B, AOX1, TRPS1, NPNT, GRK3, WNT5B, LDLRAD4, SCN8A, HDAC4, FRMD4A, GULP1, DLG5, DOCK4, AFF3, CFTR, PPP3CA, ARID5B, RHPN2, ADGRV1, RELCH, MTUS1, GRIK2, FCGBP, MEIS2, AUTS2, CPA6, CRYM, PLPP1, TMC5, ODF2L, NFIB, HOMER2, ETV6, FAM110B, ZNF385B, SHROOM3, TTLL7, MAP3K5, SGPP1, EYA2, CREB3L1, IL1R1, BASP1
Column: NIHMS2217915-supplement-2.xlsx-cNMF_genes_by_usage-Unnamed_3

Genes (200): TMSB10, RPL9, FTH1, PRDX1, S100A2, RPL4, PRNP, HLA-A, RPS15, CLIC1, RPS7, RAN, CANX, RPL31, RPL36A, PPDPF, PPIA, CD59, RPL24, RPS19, ACTB, GSTP1, HLA-E, KRT19, RPS26, RPL28, RPLP0, B2M, HLA-B, RPL23A, RPL27, MYL6, SPINT2, RPS25, RPS3A, BTF3, H2AZ1, RPS3, RPS2, TPI1, HNRNPA1, RPS27A, DYNLL1, BST2, RPS15A, GUK1, LGALS1, EEF1A1, RPS27, RPS24, EEF1G, RPL29, EEF1D, S100A10, LGALS3BP, RPL17, NPM1, RPS20, PABPC1, PSMA7, RPS28, RPS11, NACA, S100A11, TSPO, RPL6, TMBIM6, RPL10, RPL37, RPL26, TPT1, RPS21, ENO1, SELENOH, GAPDH, SFN, PTMA, ISG15, ATP5F1E, EEF2, HLA-C, S100P, HSP90AA1, TMSB4X, RPS8, UPK3B, RPS6, RPLP1, KRT18, RPL12, RPL34, RPL18A, PPP1R14B, RPL39, PPIB, LDHA, CYBA, HSP90B1, RPL22, RPL32, RPL27A, RPLP2, ARL6IP1, HINT1, KRT5, YWHAB, PDIA3, RPL10A, RPL41, RAC1, HMGB1, RPL7A, TXN, TUBB, SET, RPS14, RPSA, PSAP, RPS23, LY6E, IFI27, C19orf33, H3-3B, RPS4X, RPS16, KRT7, PFN1, SH3BGRL3, MUC1, IFITM3, RPS9, RPS12, CHCHD2, EIF4G2, EIF5A, RPL35A, RPL7, RPL18, RPL5, JPT1, RPL36, H1-0, CAMK2N1, PTGES, NME2, RPS5, RPL37A, RPL13A, GNG5, HMGN2, MIF, EIF1, ACTG1, DDIT4, PLAAT4, SDC4, PERP, HMGA1, RPL11, H3-3A, RPL14, RPL23, RPL15, SSR4, P4HB, GPX4, COX6A1, APLP2, RPS17, RPL21, S100A4, UBA52, PRDX5, HSPA5, FAU, CFL1, FXYD3, HSP90AB1, CTSD, RPL3, SLC25A6, EEF1B2, CST3, RPL30, RPL35, MDK, RPS13, NUCLEOLIN, COX4I1, RPL8, CSTB, CALR, RPL19, KRT8, TAGLN2, MZT2B, SERF2, RPL13, RACK1, RPS18
Column: NIHMS2217915-supplement-2.xlsx-cNMF_genes_by_usage-Unnamed_4

Genes (196): FOS, FABP5, RPS27, MUSTN1, EEF1A1, MGST3, UBC, COX6C, TUBA1A, RAB23, SPON2, RASL12, COX4I1, MYH3, RARRES2, AQP1, CYB5A, ADIRF, MAP1LC3A, CCDC107, COX7B, SRSF5, PGM5, TAGLN, PALLD, MYLK, COL1A2, CST3, CCN1, NEXN, LMOD1, COL16A1, NUPR1, DCN, RPL34, ITGA5, DUSP2, HSPB8, RGS2, LAPTM4A, SPARCL1, ID1, MYOCD, GDF15, TOMM7, MMP23B, ITM2B, MXRA8, FAU, NR4A1, ACADVL, RHOB, C7, DSTN, DDX5, FHL1, SPARC, RPL5, NME3, ACTB, FBLN2, TPM2, CFL2, NDUFA1, UPK3BL1, CLU, FLNA, PCP4, ITM2C, RPL10A, MCAM, CFD, FXYD6, IGFBP5, PDLIM3, MXRA7, TMEM47, GYPC, PPP1R14A, CALM2, CIRBP, ZYX, S100A6, CCN2, PDLIM7, PLN, A2M, CYP4B1, C11orf96, ZFP36, STAB1, SYNM, TGFB1I1, PLAC9, NDUFA13, CTSF, CD9, CRIP2, COXFA4, CSRP1, FLNC, LAMB2, C1S, RPS27A, BTG2, COL4A1, HSPB1, SORBS1, MYL9, C1R, MYL6, MGP, MYH11, KLF2, COL6A1, PFN1, LGALS3, ASB2, SFRP2, CD55, KANK2, SELENOW, ADAMTS1, SOD1, SMTN, CAVIN1, RGS5, COL4A2, ITGA7, ISCU, PTGS1, CD81, PLEKHO1, KRT17, PRUNE2, CLDN4, PRELP, COX6A1, ILK, RGCC, IGFBP7, SOD3, COL18A1, CALD1, LIMS2, TMEM205, CNN1, TNXB, TPM1, PTGIS, LTBP4, TSC22D3, RPS21, ATF4, PKIG, FSTL1, CD63, TSPYL2, WFDC1, TNS1, ITIH5, CSDC2, CD151, RGS1, GAS6, FOSB, ACTG2, CKB, COX7A2, SPEG, IGFBP2, CAVIN2, FGL2, RAMP1, HSPA1A, ANGPTL2, MICAL1, COX7C, S100P, EIF1, AREG, EMILIN1, HSPG2, BAG2, ADAM33, SYNPO2, ACTA2, LUM, DUSP1, RPS10, P2RX1, GSN, COL6A2, FBLN1, CACNA1H, IRAG1
Column: NIHMS2217915-supplement-2.xlsx-cNMF_genes_by_usage-Unnamed_5

Genes (199): NT5E, ALOX5AP, ITGB2, ACTB, PTGDS, RPL18, MT1E, GSTO1, NACA, UBA52, GNAI2, FTH1, ENO2, RPL38, RPL41, RPL9, CTSC, RPS2, RPL13A, RPL35A, RPL14, RPL37A, SELENOP, EEF1A1, CTSB, TMSB10, FN1, RPS23, RPL37, AP2M1, RPL24, HSP90B1, B2M, CSF1R, RPL15, ATP5MC2, UQCR11, UQCRB, RPS12, AEBP1, RPL36AL, LAPTM5, RPS18, LYZ, COL6A1, RPS20, LCP2, STAB1, RPL5, CD14, CD63, ANXA5, SPI1, ENO1, COL6A2, OST4, RPS26, RPL18A, RPLP1, HLA-DQB1, F13A1, FCGR2B, RPL31, RPS8, MS4A4A, RPL30, VIM, RPL26, TGFBI, FTL, AIF1, RPL21, RPS6, HLA-DRB1, RPL39, RPL22, CD163, RPS10, BCAT1, UBC, RPS27A, RPL35, IFI27L2, RPL10A, MT2A, AP2S1, RPS16, MARCO, CD68, PCBP2, SUMO2, TMEM176B, TIMP1, NNMT, RPS3, CYBB, RPSA, PTMS, RPL19, RPL7A, RPS15, HSPA8, MIF, MT1X, ARPC3, RACK1, HLA-B, GAPDH, RPL23A, SPP1, HLA-DPB1, RPS3A, TNFRSF6B, FCGR3A, PFN1, RPS21, RPS9, RPS27L, ATP5ME, HLA-DPA1, EEF2, C1R, TUBB, RPS28, CD93, HSPA1A, GRN, TPT1, TUBA1A, EMP3, C3AR1, IFITM2, RPL7, BNIP3, RPL32, OAZ1, RPS17, RPL22L1, EIF1, IFI30, RPS24, NPC2, RPL17, S100A13, RPL28, PFDN5, RPL4, RPS27, RPL36, FAU, C1QA, RPLP2, RPL27A, RPL13, ACTG1, LGALS1, APOE, RPL3, SRGN, RPL29, ELOB, TYROBP, FCER1G, CD74, VSIG4, FCGR2A, RPL6, ATP5F1E, RPLP0, RPS4X, RNASE1, MRC1, HLA-DQA1, MMP14, COX7C, RPS29, RPS15A, HLA-DRA, RPS11, MYL6, RPL23, TPI1, RPS25, RPS7, RPS19, RPL36A, C1QB, RPL27, SH3BGRL3, RPS14, RPL34, GABARAP, RPL10, RPS13, MS4A6A, SERF2, RPL12, TMSB4X, PSAP
Column: NIHMS2217915-supplement-2.xlsx-cNMF_genes_by_usage-Unnamed_6

Genes (49): ZNF331, SGPL1, TYMP, GNB4, EPSTI1, AGPAT4, CLIP4, PLA2G7, SDS, DMXL2, EEPD1, CTSL, XAF1, SOAT1, ADAM9, CABLES1, DOCK4, KCNMA1, SLC11A1, SIGLEC1, ARL4C, PARP14, ABCA1, RALA, ATP6V0A1, TMEM51, ABCG1, IFI44L, ABCC3, SNTB1, TFRC, ERRFI1, TNS3, SPTAN1, STEAP1B, PMP22, FMNL2, SLC16A10, SAMD9L, PLAU, NPC1, PDE4B, SPP1, WIPI1, GPNMB, IL2RA, NPL, STAT1, CD80
Column: NIHMS2217915-supplement-3.xlsx-SPP1_PARP14_TAM-Table_S3_Myeloid_populations_present_in_resistant_tumors_and_tumor_scar

Genes (46): CXCR4, HERPUD1, MCF2L2, AFF3, NHSL1, ABCC4, CD86, PSTPIP2, NR4A1, AREG, OTULINL, JDP2, MS4A4E, TAMALIN, CD74, B3GNT5, TMEM156, HLA-DPA1, NFKBID, PRMT9, PID1, HLA-DQB1, NR4A3, SGK1, OGFRL1, HOMER1, USP53, KDM6B, TIPARP, INSIG1, NR4A2, HLA-DRA, SRGAP1, OLR1, CD83, PALD1, HLA-DRB1, HLA-DRB5, NLRP3, PLA2G4A, HLA-DQA1, FGL2, IL1R2, HLA-DPB1, IPCEF1, SYAP1
Column: NIHMS2217915-supplement-3.xlsx-HLA_DPB1_TAM-gene

Genes (48): RNF150, SCN9A, DTNA, MRC1, GFOD1, ARHGAP24, NAV2, COLEC12, P2RY14, SLC9A9, MPPED2, KHDRBS2, PDGFC, PLXNA2, DEPTOR, EDA, DISP1, LILRB5, SGMS1, WLS, PLTP, TTN, PDK4, CD99, FRMD4B, PRKAR2B, EMB, MS4A4E, FGF13, CD163, WASHC2A, RCAN1, STARD13, NPAS3, ABCA6, LYVE1, PDE4D, EMP1, TUBB6, CSGALNACT1, RBPJ, MAMDC2, F13A1, DAAM1, THRB, MAN1A1, CCDC141, SLC1A3
Column: NIHMS2217915-supplement-3.xlsx-MRC1_TAM-gene

Genes (44): P2RX1, FER, ADAM12, BACE2, CD69, KIAA1549, ZNF521, IKZF3, STXBP6, DIP2C, SLC24A3, SLC26A2, FREM1, MEIS2, GATA2, HPGD, RYR3, RAB27B, RHEX, COBLL1, GRAP2, DACH1, ST8SIA1, TESPA1, VWA5A, GALC, PDE3A, SLC38A11, LRP4, SLC18A2, CADPS, TMEM233, PPM1H, LRP1B, HPGDS, MAOB, KIT, ST8SIA6, NTM, PKIG, IL18R1, CDK15, TMEM44, NMT2
Column: NIHMS2217915-supplement-3.xlsx-Mast_cell-gene

Genes (47): SORL1, CSF3R, DDX60L, LIMK2, AGTPBP1, MXD1, CPD, VCAN, H3-3B, ACSL1, SLC25A37, VSIR, SOD2, PELI1, NEDD9, MAP4K4, IL1R2, TXNIP, MEGF9, PLCB1, PLEK, PGS1, FGR, SMCHD1, CHST15, ST6GALNAC3, XPO6, CPPED1, LILRB3, NAMPT, PRKCB, GLT1D1, ATG16L2, AQP9, BCL6, IVNS1ABP, RIPOR2, DYSF, IGF1R, SLC2A3, CD55, FCN1, LRRK2, NCF2, ABHD5, PREX1, CYTIP
Column: NIHMS2217915-supplement-3.xlsx-Monocyte-gene

Genes (50): RPL18A, RNASE1, TMEM176B, C1QB, SDC3, TMSB4X, UBA52, MIF, GAPDH, TGM2, PFN1, C1QA, SERPING1, NPC2, LGALS1, RPL27, CD68, SERF2, ITGB2, C2, VSIG4, CFL1, OAZ1, HSPA1A, CD14, IFI30, GABARAP, ENO1, HSPA8, RPLP0, FCGR3A, TPI1, ATP6V0C, SH3BGRL3, FTL, S100A10, TYROBP, MT2A, LDHA, ACTB, CTSD, ISG15, RPS20, LYZ, APOE, FCER1G, TMSB10, SPP1, RPL35A, YWHAH
Column: NIHMS2217915-supplement-3.xlsx-APOE_TAM-gene

Genes (46): LPAR6, VASH1, MEGF9, HLA-DMB, PARL, KCNAB2, VOPP1, LRRK1, FGD2, MS4A6A, ALDH2, MYO1F, IL18, OLFML2B, PCNX2, ADAM28, TRPM2, FYB1, CMKLR1, TRIM66, LATS1, ZNF804A, AOAH, CCDC170, SLF2, PALD1, GCLC, SIRPB2, KIAA0513, CYBB, SLCO2B1, ZNF124, RTN1, APBB1IP, CSF1R, JAML, CIITA, CENPP, CRLF3, AMPD3, TFEC, ESR1, MIS18BP1, GPR155, CTNND1, TBC1D16
Column: NIHMS2217915-supplement-3.xlsx-CSF1R_TAM-gene

Genes (40): EFNA5, TMC7, C3orf52, COL4A5, FA2H, ELF3, ADGRF1, CYP3A5, CASZ1, TMPRSS4, ITGB6, ARG2, PDE10A, BCAS1, FOSL1, ARHGAP42, MYO5B, ACOXL, PTPRQ, SDCBP2, MECOM, MMP28, EPHA2, CYP24A1, ABHD17C, BTBD16, ITGA6, RASEF, CAPN8, SERPINB5, PTPN3, LIPH, SPTSSB, ANXA10, ACER2, GDA, FSTL4, ALDH1A3, BAIAP2L1, RHPN2
Column: NIHMS2217915-supplement-3.xlsx-ARG2_TAM-gene

Genes (48): ID2, HDAC9, ITGAE, STK17A, SEL1L3, PKIB, PAK1, DAPK2, COTL1, SLC20A1, SLC41A2, CLNK, SIPA1L3, ZEB1, WDFY4, TENM4, ATP10A, IDO2, DAPP1, AFF3, MAP3K14, ARHGAP5, PPP1R16B, AKAP6, GNG7, FLT3, NUBPL, TBC1D8, ATP8A1, CCDC6, KIF2A, LY75, KDM2B, MCOLN2, CCSER1, BCL11A, IDO1, HIP1, SLC38A1, JAML, RUNX3, KAT2B, TMEM156, ZBTB46, BID, ADAM19, AUTS2, SAMD12
Column: NIHMS2217915-supplement-3.xlsx-DC-gene

Genes (43): DENND2A, LSAMP, PRKG1, FHL1, EBF1, PAPPA, ABCA10, CCN1, KCNT2, SOX5, SPON1, SERPINE1, ABCA8, CLMP, GULP1, PDGFRA, FBXL7, CDH11, LAMA2, PDZRN3, ABI3BP, LAMA4, CNTN4, EPHA3, PRR16, PDLIM3, AKAP12, BICC1, LMCD1, SULF1, DPYSL3, PRICKLE2, RCAN2, ITGA8, NAV3, FILIP1, PAMR1, NFATC2, PTPRG, GPC6, NLGN1, LRFN5, SLIT2
Column: NIHMS2217915-supplement-3.xlsx-SLIT2_TAM-gene

Genes (49): OXNAD1, SLFN12L, RPLP2, SYNE2, THEMIS, KLF12, PRKCH, BCL11B, SCML4, ITK, FYN, INPP4B, PTPN22, FUT8, RPS23, RPL8, CNOT6L, COL3A1, CLEC2D, MLLT3, RPS12, RPS15, COL1A2, CD247, PARP8, GLCCI1, FN1, CASK, SKAP1, CARD11, PRKCQ, EVL, PATJ, TTC39C, RPL11, TSHZ2, PPP1R16B, SLC38A1, NIBAN1, TSPAN5, RORA, TOX, CAMK4, ZEB1, CRYBG1, CD96, ATP8A1, ETS1, TC2N
Column: NIHMS2217915-supplement-3.xlsx-FN1_TAM-gene

Genes (458): GNS, TMSB4X, MFGE8, COL6A2, NUCLEOLIN, ATP5MG, LGALS3BP, TTC3, CDV3, LAMC1, DEK, CDC37, HNRNPC, FXYD5, ANXA5, SET, GSN, CD59, ARGLU1, GYPC, PFN1, TTYH3, TGFBI, TMSB10, DDX17, WARS1, SMARCB1, SPRY4, CCN2, RNF7, EIF4A1, CD200, PGD, COPZ1, QKI, COL5A1, ARL6IP5, IQGAP1, MCAM, ARPC2, S100A11, ACTN4, LITAF, PDIA6, S100A9, COX6B1, CTSD, RNASE1, ERRFI1, S100A6, MIF, CNBP, STRAP, ANXA2, PRKACA, KXD1, H3-3B, RACK1, SFRP1, SERBP1, CD14, PKM, NNMT, CSF1R, AMOTL1, EMILIN1, UBE2D3, EEF1G, ITGB3, CNN2, CTTN, DUSP4, PHLDB1, OAZ1, MYL9, TRAF4, APLP2, PALM2AKAP2, LAMB1, SRRM2, ERGIC3, COL1A2, SLC25A3, VDAC1, PPFIBP1, PIGT, ZYX, PFDN5, RTN4, AP2M1, FCER1G, VCAN, TIMP3, NDUFB7, PSMB5, APOE, CYBA, LMO4, WNK1, ARHGDIA, ARPC1B, EIF3B, PPIA, NBPF15, SKIL, TMEM259, EEF2, GRN, NUTF2, PLTP, IFI6, RPN1, GNB1, CD63, NOTCH2NLB, YBX3, MACF1, DPP7, NME4, MRFAP1, SRGAP2B, THBS1, SF3A2, AEBP1, DDIT4, RAC1, PRKAR1A, TAGLN, ARF3, ATP2A2, KHSRP, ATP2B1, POLR2F, IFI16, PTK2, IGFBP3, COL4A1, P4HB, SOD2, GDI2, FN1, G3BP2, RHOC, TIMP1, LTBR, BGN, LYZ, IFITM2, METRNL, CNN3, ARL6IP4, APOD, EIF1, ROBO1, SEPTIN2, TRIB2, ATP5MF, YWHAQ, MARCKSL1, LAPTM5, HMGB2, DDX39B, PTBP1, CD74, COL6A3, HNRNPL, PSME2, ACTG1, MAPRE1, NRP2, LDHB, LAPTM4B, C12orf57, CTSL, C1S, MRC2, HMG20B, ACTR2, TAF10, PLXNB2, DCN, RHOB, PARK7, ACTA2, PCBP1, TUBB, RBM3, IGFBP7, TUBB4B, COPE, VAMP8, ICAM1, LSP1, GDF15, NDUFV1, M6PR, HNRNPA2B1, SYMPK, BRD4, GAS7, TECR, DLC1, PLAUR, B2M, FLOT1, ZCCHC24, CHCHD2, FKBP8, CCNL2, FTH1, MLF2, HSPE1, C1QC, ASAH1, ACTB, GPNMB, RCAN1, COTL1, TPM1, VASH1, SRSF3, CANX, PDLIM7, PTMS, ANP32B, PXN, EIF3G, ITGB5, BEX3, CDK2AP1, CFL1, GLUL, FLNA, CALR, BSG, ITPRID2, COL3A1, COX7C, CSRP1, APP, PRNP, ARPC4, SUMO3, A2M, FTL, BTG1, MYC, CLIC4, WIPF1, HSP90AA1, NELFCD, GALNT2, PA2G4, ATP5F1B, PKN1, TOP1, COMT, PLD3, EIF4B, XRCC6, PSMB4, PTPA, EIF3A, SULF1, CAPNS1, RAB7A, TNC, HDLBP, PSMB2, TIMP2, UBE2S, GNAI2, IFNGR2, TYMP, TXNIP, SPARC, IL32, PRDX2, SLC25A6, FCGRT, PSAP, TUBA1C, PRDX6, RAB5C, CYTH2, IFITM3, GABARAP, C1QB, CTSZ, SRGN, GADD45GIP1, UBA52, TPM2, NPC2, EIF4G1, LAMP1, PFKFB3, NDUFA11, SDCBP, COL1A1, CAPZB, HNRNPA3, CEBPB, LMNA, LAMA4, AGRN, RALY, LAMTOR4, TRA2B, POLR2L, CCNI, SOCS3, CSTB, PPIB, TAPBP, PHLDA1, CALD1, FASN, AKAP6, EEF1B2, CTSB, MYL6, POLR2E, CD68, NUPR1, SERF2, PHB2, PPDPF, FLOT2, TCF25, TRAPPC5, CALU, CIRBP, AP2S1, IFI27, DYNLRB1, SH3BGRL3, OAF, EIF4H, TUBA1A, DBI, NCK2, MFF, USP53, EDF1, CLIC1, COX5B, ILF3, ARHGDIB, PRRC2B, NDUFS5, FKBP10, PPP2CB, IFI30, SERPING1, ARF1, H2AZ1, ARF4, IGFBP4, ATP1A1, TAGLN2, CST3, SNRPD2, UQCRQ, MMP2, COL6A1, ATP1B3, UBC, MYH9, MCL1, BST2, ITGB1, SLC25A39, COX4I1, TCIM, COL4A2, H1-2, WWTR1, SERP1, SEM1, HSPA8, RBMX, ABHD2, NDUFA13, TPP1, NBL1, AHCY, H1-0, MFSD12, CDK4, COX6A1, HDGF, FXYD3, TLE5, MORF4L1, HNRNPUL1, ANXA1, NDUFS6, IL1RAP, SCARB2, MMP14, LGALS1, ACTN1, EIF3M, UBL5, PLEC, SDC3, SRGAP2C, HMGN1, LGMN, EIF4A2, ARPC5, PDIA4, C1QA, HNRNPDL, TRAF1, STAT3, RERE, CCN1, NR4A1, LUM, HSPA5, SNX1, SERPINH1, NUCKS1, RAD23A, AP3D1, CNDP2, CXCL12, ATP5F1E, CTNNB1, ATOX1, CD55, TRMT112, RHOA, RPN2, PRRC2C, ENO1, RBX1, ZDHHC20, BRK1, CCT3, FRMD6, SAT1, PPP1R14B, C1R, BICD1, MAP2K2, S100A10, CALM2, DUSP6, NONO, ITM2B, CALM3, CTDSP2, CD81, AFAP1, VIM
Column: NIHMS2217915-supplement-4.xlsx-Sheet_1_-_Supplementary_Table_4-Unnamed_1

Paper: PMC13777406
